Paper: PMC7580939 (part 3 of 3)
Gene lists read by software from the paper's tables and supplementary files (Rummagene). Names were converted to human gene symbols, whatever the organism studied; row order is not kept.

Column: pone.0240975.s010.xlsx-eosinophils-Gene_Symbol
Genes (249): AARS1 ABCA2 ABR ACER2 ACTR3 ACTR5 ADNP AGK AHSA1 AKAP9 ANKRD17 ANKRD52 ARHGAP35 ARHGEF11 ARID1A ARPC5 ATP11A ATP2B4 ATP6V0E1 ATXN7L1 BCL9L BCOR BIRC2 BLTP1 BLTP3A BOD1L1 CALM1 CAPN10 CCDC47 CD74 CERS4 CHD4 CHD8 CIZ1 CLIC1 CLIP2 CLOCK CMTM6 CNOT11 CNTRL COQ10B DAZAP2 DCLK2 DERL1 DGKZ DLG5 DMTF1 DNAH10 DNMBP DNMT3B DOCK5 EDC4 EDIL3 EFL1 EIF3F EIF3G EIF4EBP2 ELAC1 ENOPH1 EPM2AIP1 ERCC6 ERN1 EXD3 EXOC6B FAM111B FBRSL1 FBXL18 FCRL2 FIP1L1 FOXJ2 FOXK1 FOXP1 FRS2 FUS GCN1 GFUS GIMAP8 GIT1 GNB1 GRHPR GSTA4 GTF3C1 GTF3C4 GVQW3 H2AZ1 HEG1 HERC3 HIVEP1 HIVEP3 HMGB1 HRH4 ICE1 IKZF2 IL1B INTS3 INTS9 ISY1 ITPR2 KDM4A KDM5C KIAA0319L KIF16B KMT2A KSR1 LRP1 LRRC8C LTN1 LYG1 MAML1 MANSC1 MAP4 MAPKBP1 MAPRE2 MCM9 MCTS1 MDC1 MIF4GD MINK1 MRPL33 MRPL53 MRTFB MTAP MTCL2 MTRES1 MYCBP2 NAV1 NCOA6 NDUFS5 NFATC1 NMT1 NSDHL ORMDL2 OSBPL3 PACS1 PACSIN1 PATL1 PDE4D PDS5B PEX5 PI4KA PIEZO1 PIK3C2B PKD1 PLAGL1 PLEK POGZ POLR2A POU6F1 PPP2R5E PPP3CB PPRC1 PRDX6 PREP PROSER1 PRR12 PRRC2B PSKH1 PSMB7 PSMC1 PSMD7 PTBP2 PTPN21 PTPRN2 QARS1 R3HDM2 RAB5C RAPH1 RASAL2 RCAN3 REXO1 RFX7 ROMO1 RPRD2 RUFY3 SAR1B SARS1 SCAF8 SCAPER SCRIB SEC16A SEC24C SEPTIN1 SEPTIN6 SETD1A SETDB1 SETX SIK2 SIPA1L3 SLC25A11 SLC25A5 SLC27A1 SLC39A1 SLC39A9 SLX1A SMARCD1 SMG6 SMIM8 SNX10 SON SPTAN1 SRCAP SRGAP3 SRRM1 SRRM2 SSH1 STARD9 SYMPK SYTL1 SZT2 TAF3 TAF6 THOC7 THRA TLR7 TMEM135 TMEM183A TMEM94 TNFRSF13C TNKS TP53 TPCN1 TRAPPC9 TRIM55 TRIO TRMT11 TRRAP TSC2 TSLIG3B UBQLN4 UQCRFS1 USE1 USP24 VCPKMT VPS13B VPS37C WDR44 WIPF2 XYLT1 ZBTB21 ZBTB37 ZBTB4 ZC3H7A ZFP62 ZNF235 ZNF362 ZNF385A ZNF618 ZNF624 ZNHIT6

Column: pone.0240975.s005.xlsx-qPCR-Gene
Caption: protocols (BioRad, Hercules, CA). Reactions contained 1 μl cDNA and 500 nM gene-specific primers (**S1 Table**)  PCR primers.Primers for qPCR of T cell pathway genes and housekeeping genes.(XLSX)  Click here for additional data file
Genes (8): CCR7 CD80 GAPDH GATA3 HEATR5B IL2 ITK SCFD1
